Paper: PMC12284258
Gene lists read by software from the paper's tables and supplementary files (Rummagene). Names were converted to human gene symbols, whatever the organism studied; row order is not kept.

Column: 41419_2025_7862_MOESM1_ESM.docx-0-target_gene
Genes (8): ACTB ATF4 ATF6 C5 CA9 DDIT3 ERO1B HERPUD1

Column: 41419_2025_7862_MOESM1_ESM.docx-1-Ahmed_hypoxia_signature
Genes (6): ANXA1 CALD1 CP IGFBP2 IGFBP5 LOX

Column: 41419_2025_7862_MOESM1_ESM.docx-1-Zhu_UPR_signature
Genes (12): CALR CREB3L3 CRYAB DNAJB4 FBXO6 HSPB2 HSPB6 HSPB7 KDELR3 LOXL2 SULT1A3 THBS1
